Source: Rummagene, which extracts columns of genes from supplementary tables. Genes are given as human symbols even where the study used another organism, and not in the table's order.

Genes (11): ARHGEF1, CRTC2, FXR1, HNRNPL, MACF1, MKKS, OCIAD1, PPP4R3A, RBM26, TMEM68, USP47
Column: 12918_2015_225_MOESM13_ESM.xlsx-S_T_7-NovelPeptides-Unnamed_1

Genes (159): AAMDC, ADISSP, AIRIM, ARK2N, ARLN, ARMH3, ATP5MJ, BACC1, BKGD, BMERB1, BORCS6, BORCS7, C11orf58, C11orf68, C12orf43, C12orf57, C12orf75, C14orf119, C15orf40, C16orf54, C17orf58, C17orf75, C18orf21, C18orf63, C19orf12, C19orf25, C19orf47, C19orf53, C1orf162, C1orf174, C1orf198, C1orf35, C1orf50, C1orf52, C20orf202, C2orf42, C2orf69, C2orf76, C3orf38, C4orf17, C5orf22, C5orf24, C5orf63, C6orf89, C7orf25, C8orf33, C8orf82, C9orf50, C9orf57, C9orf78, C9orf85, CARD19, CCDC174, CCDC175, CCDC180, CCDC184, CCDC186, CCDC32, CDIN1, CFAP20, CFAP298, CFAP410, CFAP91, CHLSN, CMSS1, CNOT11, COA6, CYBC1, CYREN, CZIB, DCPH1, DGLUCY, DIPK2A, DNPH1, EMSY, ERG28, FAM241B, FERRY3, FMC1-LUC7L2, FSAF1, GATD3, GON7, GSKIP, HDIP1, HECTD4, HIKESHI, HMCES, HPF1, HYPK, ILRUN, INTS14, INTS15, KICS2, KNOP1, KPLCE, LAMTOR4, LDAH, LIAT1, LYRM9, MEIOB, METTL26, MGME1, MICOS13, MIDEAS, MRGBP, MRNIP, MTRES1, MTRFR, MYDGF, MYG1, NCBP3, NDUFAF7, NKAPD1, NOL4L, NRDE2, OARD1, ODR4, PAGR1, PAXX, PHAF1, QNG1, RBIS, RESF1, RIMOC1, RIOX1, RLIG1, RMC1, RMP64, RSRP1, RTCB, RTF2, RTRAF, RUSF1, SELENOH, SEPTIN4, SHFL, SMIM20, SMIM8, SPATA31G1, SPATC1L, SPMIP9, SPOUT1, SUGCT, TANGO2, TIGAR, TIMM29, TMEM243, TMEM254, TMEM256, TMEM258, TMEM263, TOPAZ1, TRAPPC13, TRAPPC14, TRIR, TSLIG2, UQCC6, VPS35L, VSIR
Column: 12918_2015_225_MOESM9_ESM.xlsx-S_T_5-uncharcterizedProteins-Mitchell_et_al_Table_S5

Genes (2480): AAAS, AACS, ABCA2, ABCA3, ABCA5, ABCA7, ABCB10, ABCC1, ABCC4, ABCF1, ABCF2, ABHD17A, ABHD18, ABHD3, ABHD4, ABHD8, ABI2, ABI3, ABLIM1, ABR, ABTB1, ABTB3, ACADS, ACADSB, ACAP1, ACAP3, ACE, ACIN1, ACO1, ACOT7, ACSF3, ACSL1, ACTL6A, ACTN1, ACTN4, ACVR1, ACVR1B, ADAM8, ADAP1, ADAR, ADARB1, ADCK2, ADD1, ADGRE1, ADGRL1, ADORA2A, ADPGK, ADRM1, ADSL, AEBP1, AEN, AFAP1, AFG3L2, AGAP2, AGAP3, AGAP5, AGER, AGFG1, AGL, AGPAT1, AGTPBP1, AGTRAP, AHCYL1, AHCYL2, AHDC1, AHNAK, AHR, AIF1, AIG1, AIP, AK2, AKAP13, AKAP7, AKIRIN1, AKR1C1, AKT1, ALAS1, ALCAM, ALDH16A1, ALDH18A1, ALDOA, ALKBH3, ALOX5, ALOX5AP, ALPK1, ALPL, ALS2CL, AMDHD2, AMPD2, AMPD3, ANAPC16, ANAPC4, ANKLE2, ANKMY1, ANKRD11, ANKRD17, ANKRD26, ANKRD28, ANKRD44, ANKRD46, ANKRD52, ANO10, ANO6, ANO8, ANO9, ANP32A, ANPEP, ANTXR2, ANXA11, ANXA6, AOAH, AOC2, AP1S1, AP2A1, AP2A2, AP3D1, AP3M2, APBA2, APBA3, APBB1IP, APEH, APH1B, API5, APLP2, APOBEC3D, APOL2, APP, APPL1, AQR, ARAP1, ARAP3, ARF5, ARFGAP1, ARFRP1, ARHGAP10, ARHGAP12, ARHGAP19, ARHGAP25, ARHGAP26, ARHGAP27, ARHGAP45, ARHGAP9, ARHGDIA, ARHGEF1, ARHGEF12, ARHGEF3, ARHGEF7, ARID1A, ARID1B, ARID5A, ARID5B, ARIH1, ARIH2, ARK2N, ARL2, ARL4A, ARL8A, ARMC5, ARPP19, ARRB1, ARRB2, ARRDC2, ARRDC5, ASAP1, ASF1A, ASPSCR1, ASXL1, ATAD3A, ATF3, ATF4, ATF6B, ATF7IP, ATG16L2, ATG2A, ATG4B, ATG5, ATP10A, ATP11A, ATP13A1, ATP1A1, ATP1A3, ATP2A2, ATP2A3, ATP2B4, ATP5F1D, ATP5F1E, ATP5MC2, ATP5PO, ATP6V0E1, ATP6V1G2, ATP6V1H, ATP8B2, ATPAF1, ATPAF2, ATR, ATXN1, ATXN1L, ATXN2L, ATXN7, ATXN7L1, AURKAIP1, AXIN1, B2M, B3GALT4, B3GALT6, B3GAT3, B4GALT3, B4GALT4, BABAM2, BACH1, BACH2, BAIAP3, BAK1, BANP, BASP1, BATF, BAZ1A, BAZ2B, BBS9, BCAS3, BCKDK, BCL2, BCL2A1, BCL6, BCL9, BCL9L, BCLAF1, BCR, BDH1, BDH2, BICDL1, BIN3, BLCAP, BLVRA, BMAL1, BMPR1A, BNIP3, BOLA3, BORCS6, BPNT2, BRD2, BRD4, BRF1, BRPF1, BRWD1, BSG, BTBD10, BTBD2, BTG2, BTG3, BTLA, BTN3A2, BTRC, BUD31, C12orf76, C16orf54, C19orf25, C19orf38, C1GALT1, C1orf174, C1orf35, C22orf39, C2CD2L, C3orf18, C5orf15, C6orf47, C6orf62, C8orf58, CABLES2, CACYBP, CALCOCO2, CALHM2, CALHM6, CALM3, CALR, CAMK1D, CAMK2D, CAMKK1, CAMKK2, CAMP, CAMSAP1, CAMTA1, CAND1, CANT1, CAPN1, CAPN15, CAPN2, CAPN3, CAPZB, CARD11, CARMIL2, CARS2, CASC3, CASP7, CASP8, CASS4, CAST, CBFA2T2, CBLL1, CBX1, CBX5, CCDC102A, CCDC137, CCDC146, CCDC174, CCDC57, CCDC6, CCDC86, CCDC88B, CCDC88C, CCDC9, CCDC92, CCDC93, CCHCR1, CCL3, CCL5, CCM2, CCNC, CCND2, CCNG1, CCNJL, CCNL1, CCNY, CCR6, CCR7, CCR8, CCSER2, CCT4, CD101, CD151, CD2, CD247, CD28, CD2AP, CD2BP2, CD300A, CD302, CD320, CD3D, CD3E, CD4, CD44, CD5, CD53, CD58, CD59, CD6, CD63, CD79A, CD81, CD82, CD83, CDADC1, CDC16, CDC34, CDC42, CDCA4, CDCA7, CDH23, CDK11B, CDK19, CDK2, CDK2AP1, CDK2AP2, CDK5R1, CDK6, CDKAL1, CDKN2AIP, CDR2, CDS2, CDYL, CENATAC, CENPB, CENPM, CENPV, CEP135, CEP70, CFAP410, CFDP1, CFL1, CHCHD10, CHCHD6, CHD1L, CHD2, CHD6, CHD7, CHD9, CHERP, CHFR, CHI3L1, CHID1, CHLSN, CHMP1A, CHORDC1, CHPF, CHST11, CHST15, CHSY1, CIAO1, CIAO3, CKAP5, CKLF, CLCN7, CLEC2D, CLEC4A, CLEC7A, CLINT1, CLK3, CLN5, CLN6, CLPTM1L, CLSTN1, CLSTN3, CLTB, CLU, CMC1, CMIP, CMPK1, CMPK2, CMTM7, CNN3, CNNM2, CNNM4, CNOT3, CNP, COASY, COG4, COG5, COIL, COL18A1, COL5A3, COL6A1, COL6A2, COL9A2, COMMD10, COMMD3, COMMD5, COMMD7, COMT, COMTD1, COPRS, CORO1B, CORO1C, COTL1, COX18, COX5A, CPNE2, CPNE3, CPSF4, CPT1A, CPTP, CRAMP1, CRAT, CRBN, CRCP, CREB3L2, CREB5, CREBBP, CRELD2, CREM, CRIP2, CRISPLD2, CROCC, CRTAM, CRTC1, CRTC2, CRTC3, CRY2, CSF2RB, CSGALNACT2, CSK, CSNK1A1, CSNK1D, CSNK1G1, CSNK1G2, CSNK1G3, CSNK2A1, CSRNP1, CST3, CST7, CSTPP1, CTBP1, CTCF, CTDSP2, CTLA4, CTNNA1, CTNNB1, CTNNBIP1, CTNS, CTR9, CTRL, CTSB, CTSC, CTSF, CTSG, CTSH, CTSL, CTSZ, CTU1, CTU2, CUL2, CUL9, CUTA, CUX1, CWF19L1, CXCL1, CXCR1, CXCR2, CXCR5, CYB561, CYB561D1, CYBC1, CYFIP2, CYLD, CYP27A1, CYREN, CYRIA, CYRIB, CYTH2, CYTH3, D2HGDH, DACT1, DAGLB, DAP, DAPK2, DAXX, DAZAP1, DBNL, DCAF1, DCAF10, DCAF4, DCAF5, DCAF6, DCHS1, DCP1A, DCTN1, DCTPP1, DDAH2, DDHD1, DDIT4, DDX11, DDX54, DEAF1, DECR2, DEF8, DEFA4, DENND1B, DENND1C, DENND2D, DENND3, DEPDC5, DERL1, DGKA, DGKD, DGKQ, DGKZ, DHODH, DHRS13, DHRS3, DHRS9, DHX15, DHX30, DHX36, DIABLO, DIAPH1, DIDO1, DIP2B, DIPK2A, DIS3L2, DLG1, DLG4, DLGAP4, DLST, DMAC1, DMAP1, DMTN, DMWD, DNAAF5, DNAJA1, DNAJA2, DNAJA4, DNAJB1, DNAJB2, DNAJB6, DNAJC10, DNAJC14, DNAJC5, DNAJC9, DNASE1, DNM2, DNMT1, DNMT3A, DOCK10, DOK2, DOK3, DOP1B, DOT1L, DPEP2, DPH5, DPH7, DPM2, DPP3, DPP7, DPP9, DPY19L1, DPYSL2, DRG2, DSTN, DSTYK, DTNB, DTX2, DTX3, DUS1L, DUSP1, DUSP2, DUSP22, DUSP4, DUSP5, DUSP6, DVL3, DYNC1H1, DYNC2I1, DYNC2I2, DYNLRB1, DYSF, E2F6, ECE1, ECH1, ECRG4, EDAR, EEA1, EEF1D, EEF2, EEFSEC, EEIG1, EFCAB14, EFR3A, EGLN2, EHBP1, EHBP1L1, EHD1, EHMT1, EHMT2, EIF2S1, EIF2S2, EIF3B, EIF3G, EIF4A3, EIF4E3, EIF4G1, EIF5A, EIF5AL1, EIPR1, ELANE, ELAPOR1, ELK4, ELL, ELMO1, ELMO2, ELOC, ELOF1, ELOVL1, ELOVL5, EML2, ENDOD1, ENDOG, ENTPD6, ENTR1, ENTREP3, EP300, EP400, EPHA4, EPHB4, EPHB6, EPS15, EPS8L2, ERC1, ERCC1, ERCC5, ERGIC1, ERICH1, ERMP1, ESYT2, ETS1, ETV3, ETV6, EVI5L, EXOC2, EXOC3, EXOC4, EXOC8, EXOSC9, EXT1, EXTL3, EZH2, EZR, F11R, F2R, F2RL1, F5, FAAP100, FAAP20, FAF1, FAHD2A, FAM110A, FAM111A, FAM120B, FAM13A, FAM169A, FAM174C, FAM184A, FAM241A, FAM24B, FAM50B, FAM53B, FAM91A1, FANCI, FARS2, FAS, FASN, FASTK, FBH1, FBLN7, FBXL12, FBXL15, FBXL5, FBXO11, FBXO2, FBXO31, FBXO32, FBXO46, FBXW4, FBXW5, FCER1G, FCGR3A, FCGR3B, FCGRT, FCHO1, FCHO2, FCMR, FCRL3, FCSK, FEM1A, FERMT3, FERRY3, FES, FGFRL1, FHIP2A, FHIT, FHL3, FIBP, FKBP11, FKBP5, FLAD1, FLCN, FLI1, FLNB, FLOT1, FLYWCH1, FLYWCH2, FMNL1, FN3K, FNBP1, FNTB, FOSB, FOXJ3, FOXK1, FOXK2, FOXN3, FOXO1, FOXP1, FPR1, FRAT1, FRMD8, FTO, FXYD2, FYB1, FYCO1, FYN, FZD6, G0S2, G3BP2, GAA, GAB2, GABARAPL1, GABPB1, GADD45G, GADD45GIP1, GAK, GALC, GALK1, GALM, GALNS, GALNT12, GALNT2, GALNT7, GAPDH, GAR1, GATAD2A, GCHFR, GET1, GFER, GFUS, GGA3, GIMAP1, GIMAP4, GIMAP8, GIPC1, GIT2, GLB1, GLCCI1, GLRX, GLT8D1, GLUL, GLYR1, GMDS, GMEB2, GMFB, GNA12, GNA13, GNA15, GNAI2, GNAO1, GNAS, GNB1L, GNB2, GNB5, GNE, GNG7, GNLY, GNPDA1, GNPNAT1, GOLGA2, GOLGA3, GORASP2, GOT2, GPD1L, GPD2, GPI, GPR107, GPR132, GPR160, GPR35, GPRC5B, GPS1, GPX4, GRAP, GRK2, GRK5, GRK6, GRN, GRPEL1, GRPEL2, GSE1, GSN, GSTM1, GSTM2, GTF2E2, GTF3C1, GTF3C6, GTPBP1, GTPBP2, GTPBP8, GUK1, GUSB, GYG1, GZMB, GZMH, GZMM, H2AZ2, H2BC18, H4C11, HABP4, HACE1, HAGH, HAGHL, HAPLN3, HAUS3, HBS1L, HCFC2, HCST, HDAC11, HDAC5, HDDC2, HDHD2, HDHD5, HEBP2, HECA, HELZ2, HEMK1, HERC2, HERPUD2, HEXD, HFE, HGSNAT, HIBCH, HIC2, HID1, HINFP, HIP1R, HIPK2, HIVEP2, HIVEP3, HK1, HK3, HLA-A, HLA-B, HLA-C, HLA-DMA, HLA-DMB, HLA-DOA, HLA-DPB1, HLA-DRA, HLA-E, HLA-F, HM13, HMBS, HMGA1, HMGCL, HMGN2, HMGN3, HMGN4, HNRNPA2B1, HNRNPA3, HNRNPF, HNRNPL, HNRNPLL, HNRNPU, HNRNPUL1, HOOK3, HOPX, HOXB2, HPCAL1, HPS4, HPSE, HRAS, HS1BP3, HS6ST1, HSD17B12, HSD17B8, HSDL1, HSP90AA1, HSP90AB1, HSPA1L, HSPA4, HSPA6, HSPBP1, HTT, IBTK, ICMT, ICOS, ID3, IDE, IER5, IFFO1, IFFO2, IFI16, IFI30, IFITM2, IFITM3, IFNG, IFNGR2, IFT54, IFT88, IGF1R, IGF2R, IKBIP, IKBKE, IKZF1, IKZF2, IL10RA, IL15RA, IL16, IL17RA, IL18RAP, IL1R2, IL1RAP, IL1RN, IL23A, IL2RA, IL2RB, IL32, IL4R, IL6R, ILF3, ILRUN, INF2, ING5, INPP4A, INPP4B, INPP5A, INPP5D, INPP5E, INSL3, INTS1, INTS10, INTS15, INTS5, IP6K1, IPCEF1, IPO11, IPO5, IQCB1, IQGAP2, IQSEC1, IRAK4, IRF1, IRF4, IRF7, IRF8, ISCU, ISG15, ISG20, ISOC1, ISOC2, ISYNA1, ITGA3, ITGA6, ITGAL, ITGAM, ITGAX, ITGB1, ITGB2, ITGB7, ITIH4, ITK, ITPA, ITPK1, ITPKB, ITPR2, ITPR3, ITSN2, IWS1, JADE1, JADE2, JAK3, JAKMIP1, JAM3, JAML, JARID2, JMJD1C, JMJD8, JPT1, KAT2A, KATNB1, KBTBD11, KBTBD8, KCMF1, KCNAB2, KCNAB3, KCNE3, KCNJ15, KCNN4, KCNQ1, KCTD17, KCTD2, KCTD5, KDELR1, KDM2B, KDM3A, KDM3B, KDM4B, KDM4C, KDM6B, KEAP1, KHSRP, KIAA0319L, KIAA1328, KIDINS220, KIF13B, KIF1C, KIF21A, KIF3B, KIF5C, KLC4, KLF11, KLF2, KLF3, KLF6, KLHDC4, KLHL17, KLHL21, KLHL8, KLRD1, KLRG1, KMT2E, KRABD3, KRAS, KRT23, KRT72, LAG3, LAIR1, LAIR2, LAMP1, LAPTM5, LARGE2, LARP4, LARP4B, LASP1, LAT, LBH, LCK, LCLAT1, LCMT1, LCN2, LCP1, LDHA, LDLR, LDLRAP1, LEMD2, LETMD1, LFNG, LGALS3BP, LGALS8, LGMN, LIG1, LILRB3, LIMS2, LIN54, LINGO3, LITAF, LLGL1, LLGL2, LMAN2, LMAN2L, LMBR1L, LMF1, LMF2, LMNA, LMNB2, LMO4, LMTK2, LONP1, LPCAT1, LPCAT2, LPCAT4, LPIN1, LRCH1, LRIG1, LRP6, LRRC14, LRRC25, LRRC41, LRRC47, LRRC57, LRRC58, LRRC59, LRRC8A, LRRFIP1, LRRN2, LSM4, LSP1, LTA, LTB, LTBP3, LTBP4, LTO1, LY9, LYN, LYPLAL1, LYRM9, LZTFL1, MACF1, MACROD1, MACROH2A1, MAD1L1, MAD2L2, MAEA, MAF, MAFK, MAL, MAML1, MAN2B1, MANEA, MANSC1, MAP2K2, MAP2K3, MAP2K4, MAP3K10, MAP3K11, MAP3K12, MAP3K13, MAP3K14, MAP3K5, MAP4K1, MAP4K4, MAP7D1, MAPK1, MAPK8IP3, MAPKAP1, MAPKAPK2, MAPKAPK3, MAPRE2, MARCHF2, MARCHF9, MARK3, MAST2, MAST3, MAT2A, MATK, MATR3, MAZ, MBD2, MBNL1, MBNL2, MBOAT1, MBP, MCCC1, MCF2L, MCM2, MCM3, MCM5, MCM7, MCOLN2, MCPH1, MCUB, MDC1, MDFIC, MDP1, MED1, MED13L, MED15, MED23, MED26, MEF2D, MEGF9, METAP1, METAP2, METRNL, METTL26, MEX3C, MFAP1, MFAP3, MFN2, MFSD1, MGA, MGMT, MGRN1, MIA2, MIB2, MICB, MIDEAS, MIDN, MIEF2, MINDY1, MINK1, MKKS, MKNK2, MKRN1, MLF1, MLLT10, MLLT3, MLLT6, MLST8, MMADHC, MME, MMP28, MNDA, MNT, MOB2, MORF4L1, MOSMO, MOV10, MPI, MPO, MPRIP, MR1, MRFAP1L1, MRGBP, MRM3, MROH1, MRPL20, MRPL23, MRPL24, MRPL28, MRPL38, MRPL41, MRPL44, MRPL45, MRPL54, MRPL55, MRPL58, MRPS15, MRPS2, MRPS21, MS4A3, MSI2, MSRA, MT1F, MT1X, MT2A, MTA1, MTERF2, MTHFD1, MTHFR, MTIF3, MTMR10, MTMR12, MTMR3, MTMR9, MTRFR, MTRR, MTSS1, MTURN, MVB12B, MVK, MXD4, MXRA7, MYADM, MYB, MYG1, MYH9, MYL12A, MYL12B, MYL6B, MYO1D, N4BP2L2, NAA16, NAA25, NACC1, NACC2, NADK, NADSYN1, NAGK, NAGPA, NAMPT, NAPA, NAPRT, NARS1, NATD1, NAXD, NBPF10, NBPF9, NBR1, NCALD, NCAPG2, NCBP2, NCF4, NCK2, NCOA3, NCOA4, NCOR2, NDUFA11, NDUFA12, NDUFA3, NDUFS6, NDUFS7, NDUFV1, NDUFV2, NECAP2, NEDD9, NEIL2, NEK7, NELFA, NET1, NEU1, NEU3, NEURL4, NF1, NFATC1, NFIL3, NFKB1, NFKBIA, NFKBIE, NFKBIZ, NFU1, NHP2, NIBAN1, NIBAN2, NINJ2, NIPA1, NIPSNAP2, NKAPD1, NLK, NLRC3, NLRC5, NME7, NMRAL1, NOB1, NOC2L, NOC4L, NOM1, NOP10, NOP14, NOP53, NOSIP, NOTCH1, NOTCH2, NPEPL1, NPHP4, NPLOC4, NPRL3, NQO2, NR1H2, NR2C2, NR2F6, NR4A1, NR4A2, NRBP2, NRDC, NRF1, NRIP1, NRROS, NSA2, NSD1, NSD2, NSF, NSFL1C, NSL1, NSUN5, NTAN1, NUAK2, NUB1, NUBP2, NUCKS1, NUCLEOLIN, NUDT16L1, NUDT18, NUDT21, NUDT4, NUMA1, NUMB, NUP210, NUP214, NUTM2A, OAT, OCIAD2, OGDH, OGFOD3, OGFRL1, OLFM2, OLIG1, OPA3, OPTN, ORAI3, ORMDL3, OSBPL2, OSBPL8, OSGIN2, OTUB1, OTULIN, OVGP1, OXCT1, OXR1, OXSR1, P4HTM, PA2G4, PABPC4, PABPN1, PACC1, PACS1, PACS2, PADI2, PADI4, PAG1, PAK1IP1, PANK2, PARK7, PARP8, PARVG, PASK, PATJ, PATL2, PATZ1, PAXBP1, PBX2, PBX3, PBXIP1, PCBP4, PCCA, PCGF3, PCGF5, PCMTD1, PCNP, PCNT, PCNX2, PCNX3, PCSK5, PCTP, PDCD1, PDCD6, PDCD6IP, PDE4B, PDE4D, PDE4DIP, PDE7A, PDE8A, PDE9A, PDGFB, PDIA4, PDIA6, PDIK1L, PDK2, PDLIM7, PDPK1, PDRG1, PDXK, PEA15, PECAM1, PELI2, PELI3, PEMT, PEPD, PER1, PERP, PEX10, PEX14, PEX2, PEX5, PEX6, PFKFB3, PFKL, PFKP, PFN1, PGAP2, PGGHG, PGGT1B, PGPEP1, PGS1, PHACTR4, PHC1, PHC2, PHC3, PHF1, PHF12, PHF13, PHF14, PHF19, PHRF1, PHYH, PHYKPL, PI3, PIGH, PIGQ, PIGV, PIGY, PIK3CD, PIK3R5, PIKFYVE, PILRA, PILRB, PINK1, PIP4K2A, PIP4K2C, PIP4P2, PIP5K1A, PIP5K1C, PISD, PITPNC1, PITPNM1, PITPNM2, PITRM1, PKD1, PKIA, PKN1, PLA2G15, PLAAT4, PLAG1, PLAGL2, PLCD1, PLCG1, PLCL1, PLD2, PLD6, PLEC, PLEK, PLEKHA5, PLEKHB1, PLEKHG3, PLEKHG4, PLK3, PLOD3, PLPP1, PLSCR3, PLXND1, PMAIP1, PMPCA, PMVK, PNKD, PNPLA2, PNPLA6, PNPO, POFUT2, POLA2, POLD2, POLD3, POLDIP3, POLE, POLG, POLM, POLR1F, POLR3K, POLRMT, POMT1, POR, POU6F1, PPARD, PPCDC, PPFIA1, PPFIBP2, PPIE, PPIF, PPM1F, PPM1G, PPM1M, PPP1CA, PPP1CC, PPP1R10, PPP1R11, PPP1R12A, PPP1R13B, PPP1R16B, PPP1R9B, PPP2CA, PPP2R2A, PPP2R2D, PPP2R5C, PPP3CB, PPT1, PPT2, PRAM1, PRDM15, PRDX1, PRDX3, PRDX6, PREP, PRF1, PRKAG1, PRKAG2, PRKAR1B, PRKCA, PRKCB, PRKCH, PRKCZ, PRKD2, PRKDC, PRPF3, PRPF40A, PRPF40B, PRPF6, PRPF8, PRR12, PRSS33, PSMA7, PSMB8, PSMC5, PSMD2, PSMD6, PSME4, PSTPIP1, PSTPIP2, PTAFR, PTBP1, PTCH1, PTDSS1, PTDSS2, PTGER2, PTMS, PTP4A1, PTPN1, PTPN11, PTPN12, PTPN23, PTPN6, PTPN7, PTPRC, PTPRCAP, PTPRE, PTPRJ, PTTG1, PUM3, PUSL1, PWP1, PWP2, PWWP2B, PXN, PYHIN1, PYM1, PYROXD2, RAB11FIP3, RAB11FIP5, RAB22A, RAB29, RAB35, RAB40C, RAB43, RAB4B, RAB6A, RAB7A, RAB8B, RABEP1, RABGAP1L, RAD23A, RAD50, RAD52, RAD9A, RALB, RALBP1, RALGAPA1, RALGDS, RALY, RAN, RANBP3, RANGAP1, RAP1GAP2, RAP2A, RAPGEF1, RAPGEF6, RARA, RARG, RASA3, RASSF5, RAVER2, RB1, RB1CC1, RBBP4, RBL1, RBM14, RBM34, RBM4B, RBM8A, RBMS1, RC3H1, RCAN1, RCC1, RCC2, RCOR3, RCSD1, REEP3, RELA, RELL2, RELT, REPS1, RER1, RERE, REST, RETREG1, REXO1, RFC1, RFLNB, RFX1, RFX5, RFX7, RGL2, RGS10, RGS16, RGS19, RHBDD1, RHEB, RHOB, RHOG, RHOH, RHOU, RIN1, RIN3, RING1, RINL, RIOK1, RIT1, RMDN1, RMND5B, RNASEH2B, RNF126, RNF13, RNF157, RNF166, RNF216, RNF4, RNF6, RNH1, RNMT, RNPEPL1, RNPS1, RORA, RORC, RPF1, RPL14, RPL22, RPL31, RPL32, RPL35, RPL37, RPL39L, RPLP0, RPN1, RPP21, RPS10, RPS11, RPS15, RPS15A, RPS18, RPS23, RPS3A, RPS5, RPS6KA1, RPS6KA2, RPS6KB2, RPS7, RPS9, RPTOR, RPUSD3, RRAS, RRAS2, RREB1, RRP1, RRP7A, RSBN1, RSU1, RTEL1, RTF2, RTN3, RUFY1, RUNX1, RUNX2, RUNX3, RUSF1, RWDD1, RXRA, RXRB, RYBP, S100A6, S1PR2, SACK1D, SAFB, SAMTOR, SART1, SATB1, SBF2, SBK1, SBNO2, SCAF1, SCARB2, SCLY, SCNN1D, SCOC, SCP2, SCRIB, SCYL1, SDCCAG8, SDF4, SDHA, SDHB, SEC11C, SEC13, SEC14L1, SEC14L2, SEC23B, SEC24C, SEC31B, SEC61A1, SELENOM, SELENON, SELENOT, SELENOW, SEMA4A, SEMA4B, SEMA4C, SEMA4F, SEPHS1, SEPTIN11, SEPTIN9, SERGEF, SERPINA1, SERPINB9, SERPINE2, SERTAD1, SERTAD2, SESN1, SESN2, SESTD1, SETD3, SETD5, SETD6, SETD7, SETDB1, SETX, SF1, SF3B3, SF3B4, SGK1, SGK3, SGMS1, SGPL1, SGSH, SGSM2, SH2B1, SH2B3, SH2D1B, SH3BP1, SH3BP2, SH3BP5, SH3GL1, SH3PXD2A, SH3TC1, SHKBP1, SHMT2, SHOC2, SIGIRR, SIGLEC10, SIK3, SINHCAF, SIPA1, SIPA1L3, SIRPA, SIRPB1, SIRPB2, SIRPG, SIT1, SIVA1, SKAP1, SKAP2, SKI, SLA2, SLAIN2, SLAMF1, SLAMF7, SLC11A1, SLC12A6, SLC12A7, SLC12A9, SLC15A4, SLC16A3, SLC16A5, SLC22A17, SLC23A2, SLC25A15, SLC25A17, SLC25A22, SLC25A23, SLC25A25, SLC25A26, SLC27A1, SLC29A2, SLC2A3, SLC35D2, SLC35F2, SLC38A10, SLC38A12, SLC39A1, SLC39A14, SLC39A7, SLC40A1, SLC41A3, SLC43A1, SLC43A3, SLC44A2, SLC45A4, SLC4A5, SLC5A6, SLC66A2, SLC67A1, SLC75A1, SLC7A1, SLC7A5, SLC9A1, SLC9A8, SLC9D1, SLCO3A1, SLFN13, SLPI, SMAD3, SMARCA5, SMARCD1, SMARCD3, SMARCE1, SMCR8, SMG6, SMG7, SMIM19, SMIM29, SMPD3, SMURF1, SMYD3, SMYD5, SNAP47, SNAPC5, SND1, SNED1, SNIP1, SNPH, SNRK, SNRNP200, SNRNP70, SNRPA, SNRPA1, SNRPB, SNRPF, SNRPN, SNU13, SNX11, SNX19, SNX22, SNX25, SOCS1, SOD2, SORBS3, SORL1, SOX8, SP1, SP140, SPAG16, SPATA13, SPATA2, SPATA20, SPATC1L, SPATS2, SPG11, SPG7, SPI1, SPIN1, SPINDOC, SPINK2, SPINT2, SPNS1, SPOCK2, SPON2, SPPL2B, SPSB1, SPSB3, SPTY2D1, SQSTM1, SRBD1, SRD5A1, SRF, SRM, SRP14, SRP68, SRP72, SRPK2, SRPRB, SRRM2, SRRT, SS18L1, SSBP3, SSBP4, SSH1, SSRP1, SSU72, ST3GAL1, ST3GAL2, ST3GAL3, ST6GAL1, ST6GALNAC4, ST8SIA1, STAMBP, STAMBPL1, STARD3NL, STARD7, STAT3, STAT4, STAT5B, STAU2, STIM1, STIM2, STIP1, STK10, STK11, STK17A, STK24, STK32C, STK35, STK38L, STMN3, STOML2, STT3A, STX12, STX16, STX18, STX2, STXBP2, STXBP3, SUB1, SUN1, SUN2, SURF4, SUSD6, SUZ12, SVIL, SYDE2, SYK, SYNCRIP, SYNE2, SYNGAP1, SYNJ1, SYNJ2, SYNRG, SYTL1, TACC1, TADA2B, TAF10, TAF4, TAGAP, TAGLN2, TANGO2, TANK, TAOK1, TAOK3, TAP1, TAP2, TARDBP, TASP1, TAX1BP1, TBC1D1, TBC1D10B, TBC1D14, TBC1D20, TBC1D22A, TBC1D22B, TBC1D2B, TBC1D5, TBCB, TBCD, TBL3, TBX21, TBXAS1, TC2N, TCEA1, TCEA2, TCEA3, TCF19, TCF25, TCF3, TCF7, TCIRG1, TCOF1, TDRKH, TECPR2, TEF, TELO2, TENT4A, TES, TESC, TFDP1, TGFB1, TGFB3, TGFBI, TGFBR1, TGFBR2, TGFBR3, TGIF1, TGIF2, THADA, THAP7, THEMIS, THOP1, THRA, THRAP3, THUMPD1, TIA1, TIAL1, TIAM1, TIGIT, TIMM44, TIMP2, TIPE1, TIPE2, TIRAP, TJAP1, TKT, TLE2, TLK1, TLK2, TLR4, TM6SF1, TM7SF3, TM9SF4, TMC6, TMCO6, TMED2, TMED9, TMEM115, TMEM119, TMEM134, TMEM167A, TMEM175, TMEM185B, TMEM201, TMEM214, TMEM222, TMEM259, TMEM263, TMEM63B, TMEM68, TMEM79, TMEM91, TMEM9B, TMIGD2, TMOD2, TMPO, TMSB10, TNF, TNFAIP6, TNFAIP8, TNFRSF18, TNFRSF1B, TNFRSF25, TNFRSF4, TNIK, TNIP2, TNK2, TNKS, TNKS2, TNNT3, TNPO2, TNRC6C, TOLLIP, TOM1L2, TOMM20, TOP1MT, TOR3A, TOX, TPCN2, TPI1, TPM3, TPM4, TPPP, TPRA1, TPRG1L, TPRN, TRABD, TRAF1, TRAF2, TRAF3, TRAF3IP3, TRAF4, TRAF6, TRAPPC14, TRAPPC4, TRAPPC5, TRAT1, TREX1, TRIB1, TRIB2, TRIM11, TRIM26, TRIM27, TRIM39, TRIM41, TRIM66, TRIM8, TRIOBP, TRIP11, TRMO, TRMT61A, TRNAU1AP, TRPM7, TRPV2, TRRAP, TRUB1, TSC1, TSC2, TSC22D1, TSPAN14, TSPAN17, TSPAN5, TSPYL4, TTC12, TTC39C, TTC7A, TTF2, TTLL3, TTLL4, TTPAL, TTYH2, TUBA1C, TUBB, TUBGCP3, TWF2, TXLNA, TXNL4A, TXNL4B, TXNRD1, TXNRD2, TYK2, TYROBP, U2AF2, UBA7, UBAC1, UBAC2, UBALD2, UBASH3A, UBASH3B, UBE2E1, UBE2F, UBE2H, UBE2J2, UBE2K, UBE2L3, UBE2L6, UBE2O, UBE2Q2, UBE2Z, UBE3C, UBL3, UBL5, UBQLN4, UBR4, UBR5, UBTD2, UBTF, UBXN1, UBXN11, UBXN6, UCKL1, UGDH, UGP2, ULK1, UMPS, UNC119B, UNC13D, UNC5CL, UNC93B1, UNG, UNKL, UPF1, UPF2, UQCRFS1, USE1, USP10, USP12, USP20, USP21, USP22, USP25, USP3, USP32, USP35, USP36, USP46, USP6NL, USP7, UST, UTP18, UXS1, VAC14, VAMP1, VAPA, VARS1, VARS2, VASH1, VCL, VCP, VDAC2, VGLL4, VHL, VILL, VIM, VIPR1, VIRMA, VNN2, VPS13D, VPS18, VPS26B, VPS26C, VPS28, VPS37B, VPS41, VPS45, VPS4A, VPS52, WDFY1, WDR1, WDR20, WDR26, WDR37, WDR45B, WDR46, WDR5, WDR82, WDSUB1, WHRN, WIPF1, WIPI2, WLS, WNK1, WWOX, WWP2, XAB2, XKR8, XPO6, XPR1, XRCC1, XRCC5, XYLT1, XYLT2, YAF2, YDJC, YIPF5, YLPM1, YPEL2, YPEL3, YPEL5, YTHDF3, YWHAE, YWHAG, YWHAQ, ZAP70, ZBTB1, ZBTB17, ZBTB18, ZBTB24, ZBTB25, ZBTB34, ZBTB44, ZC3H12A, ZC3H12D, ZC3H18, ZC3H3, ZC3H8, ZC3HAV1, ZCCHC14, ZCCHC8, ZDHHC13, ZDHHC18, ZDHHC5, ZDHHC7, ZFAND2A, ZFAND3, ZFP3, ZFP36L1, ZFP64, ZFTRAF1, ZFYVE21, ZFYVE28, ZFYVE9, ZGPAT, ZHX1, ZHX2, ZMIZ1, ZMYM5, ZMYND8, ZNF143, ZNF148, ZNF212, ZNF213, ZNF219, ZNF236, ZNF251, ZNF254, ZNF276, ZNF282, ZNF292, ZNF317, ZNF331, ZNF337, ZNF33A, ZNF358, ZNF365, ZNF384, ZNF408, ZNF410, ZNF414, ZNF419, ZNF451, ZNF467, ZNF480, ZNF511, ZNF513, ZNF574, ZNF577, ZNF592, ZNF598, ZNF628, ZNF652, ZNF672, ZNF692, ZNF696, ZNF706, ZNF708, ZNF710, ZNF787, ZNF805, ZNF83, ZNF845, ZNHIT2, ZSCAN18, ZSCAN25, ZSWIM6, ZSWIM7, ZW10
Column: 12918_2015_225_MOESM21_ESM.xlsx-S_T_10-TCGA_Enriched_Sites-Unnamed_5

Genes (24): A2M, APOA1, CD48, COX6C, ECH1, EMID1, FKBP11, GCA, HADH, HMGCL, IL26, KNG1, LMAN1, LMAN2, LYPLA2, MRPL46, MTX2, MYDGF, PFKM, PGLS, POFUT1, PPTC7, RPN1, TREML1
Column: 12918_2015_225_MOESM14_ESM.xlsx-S_T_8-SignalPeptidesRefined-Mitchell_et_al_Table_S8

Paper: PMC4636073
